Paper: PMC10054197
Gene lists read by software from the paper's tables and supplementary files (Rummagene). Names were converted to human gene symbols, whatever the organism studied; row order is not kept.

Column: 41598_2023_31683_MOESM9_ESM.xlsx-Sheet1-ID
Caption: Supplementary Table S8
Genes (11): RPS23 RPS13 PSMD1 RPS5 RPS25 RPS27 RPS20 RPS16 RPS26 RPS15 RPS24
